Gene lists read by software from the paper's tables and supplementary files (Rummagene). Names were converted to human gene symbols, whatever the organism studied; row order is not kept.

Genes (206): ACAA1, ACSL3, ACTG1, ACTR3, AIF1, AKAP9, AKR1B10, AKR1C3, ALDH1L1, ALDH3A2, ALDH7A1, ALDOB, ANXA2, ARF1, ARG1, ARPC1A, ARPC3, ATAD2, ATG3, ATP1A1, AZGP1, BAG3, BANF1, BZW2, C1QA, CA2, CAP2, CAPG, CAPZA1, CBR1, CBX1, CCT2, CCT3, CCT4, CCT5, CDKN2A, CDKN3, CENPF, CEP350, CETN2, CHCHD3, CLIC1, CLTC, CORO1B, COX5A, CPS1, CTSC, CYC1, DDOST, DECR1, DEK, DSP, EHD4, EIF4A3, ELAVL1, ELOVL1, ENO1, EPRS1, ERH, ESF1, EXOSC4, FAM50A, FGB, FOS, FTH1, FYN, G6PD, GAPDH, GBP1, GNB5, GOT2, GRHPR, GSTA1, GSTM3, H2AZ1, HADH, HAGH, HAX1, HIF1A, HMGA1, HMGN1, HSP90AA1, HSP90AB1, HSPA1B, HSPA5, HSPD1, IGF2BP2, ILF2, ITSN1, JTB, JUN, KHDRBS1, KIF5B, KLF4, LBR, LGALS3, LMNA, LSM3, LSM4, MACROH2A1, MARCKSL1, MAT1A, MCTS1, MKKS, MTCH1, MTDH, NAP1L1, NDRG1, NDUFS6, NEDD9, NME1, NOL7, NONO, NPM1, NUSAP1, PABPC1, PAK2, PALLD, PARP1, PDCD6, PDIA3, PDIA6, PEA15, PEG10, PEPD, PGRMC2, PLAAT4, POP4, PPA1, PPIB, PPP1CC, PPP2R5A, PRDX1, PRKDC, PSMD11, PSMD2, PSMD4, PTTG1, QDPR, RAB11A, RAC1, RALA, RANBP1, RBM3, RBX1, RFC1, RHOB, RPL15, RPL23, RPL28, RPL38, RPL7, RPN2, RPS18, RPS19, RPS27A, RRM1, RRS1, RUVBL2, SAC3D1, SDCBP, SERPINH1, SFN, SLBP, SLC39A1, SMC4, SNRPD2, SNRPD3, SNRPG, SNX27, SORBS2, SORD, SQSTM1, SRI, SRP9, SRRM2, SSB, SSRP1, STAT1, TAGLN2, TALDO1, TARS1, TBCB, TCEA1, TCEA2, TKT, TOMM20, TOP2A, TPM1, TPM2, TPR, TRIB3, TUBB2A, TXN, UBE2N, UCHL1, UPF3B, UQCRB, UTP18, VAPA, VAT1, VBP1, VDAC2, YWHAB, YWHAH, YWHAQ
Column: 41598_2025_20691_MOESM3_ESM.csv--Table_S3_207_intersected_LLPSRGs_by_overlapping_DEGs_from_bulk_RNA-seq_DEGs_from_scRNA-seq_and_LLPSRGs_from_DrLLPS_database

Paper: PMC12541017
